Paper: PMC9688789
Source: Rummagene, which extracts columns of genes from supplementary tables. Genes are given as human symbols even where the study used another organism, and not in the table's order.

Column: cancers-14-05605.pdf-5-Variable
Genes (5): CD86 FCRL6 LCK PARP15 ZNF831

Column: cancers-14-05605.pdf-6-Variable
Genes (8): CCL5 CD86 FCRL6 IL4I1 LCK PARP15 VNN2 ZNF831
